Paper: PMC9841595
Source: Rummagene, which extracts columns of genes from supplementary tables. Genes are given as human symbols even where the study used another organism, and not in the table's order.

Column: v1.xml-Table_2-Gene
Genes (13): ATAD2B, BLCAP, CD2AP, FAS, GNB1L, HDGF, RNF213, SLC37A1, SRXN1, SUB1, TENT5A, TOR1B, ZNFX1

Column: v1.xml-Table_3-Gene_Symbol
Genes (17): AGO1, APOBEC3F, BEX3, BRAT1, CDC34, CEP162, CSNK1D, DNAJC13, DUS1L, FAS, KLHDC3, PDXP, SLC37A1, TARDBP, TECR, UMPS, VPS54

Column: v1.xml-Table_4-Gene_Symbol
Genes (18): AAAS, APOL6, CPSF6, FAS, GATC, JAK2, NFS1, PARK7, PMPCA, PPIA, PPP1R14B, RASGEF1B, SLC37A1, TARDBP, TMEM140, UMPS, VCPIP1, ZNF469
